Paper: PMC11277808
Gene lists read by software from the paper's tables and supplementary files (Rummagene). Names were converted to human gene symbols, whatever the organism studied; row order is not kept.

Column: jpm-14-00701.nxml-Table_4-Primer
Genes (6): CD55 CD59 CFH CFI GAPDH IL6
